Paper: PMC10097395
Gene lists read by software from the paper's tables and supplementary files (Rummagene). Names were converted to human gene symbols, whatever the organism studied; row order is not kept.

Column: plants-12-01576.nxml--Gene
Caption: The sequence for the primers used in this study is listed in **Table 2**  Details of the primers used in this studyGAPDHB.A.X.BCL-2ALOX5VEGFASmac DIABLOCXCR4CXCL12
Genes (5): VEGFA, CXCR4, ALOX5, GAPDH, CXCL12
